Paper: PMC13489951 (part 9 of 9)
Source: Rummagene, which extracts columns of genes from supplementary tables. Genes are given as human symbols even where the study used another organism, and not in the table's order.

Column: 41586_2026_10703_MOESM3_ESM.xlsx-ST9-Unnamed_93
Genes (2419): A2M, AASDH, AASDHPPT, ABCB10, ABCB9, ABCF2, ABHD12, ABHD18, ABHD2, ABHD3, ABI1, ABR, ABRAXAS1, ACAA1, ACAA2, ACACA, ACAD8, ACADM, ACAP2, ACBD5, ACO1, ACOT12, ACOT13, ACOT8, ACOX1, ACSL1, ACTB, ACTL6A, ACTR10, ACTR1A, ACTR2, ACTR3, ACTR8, ACVR1, ADAP1, ADAT1, ADCY7, ADD3, ADORA2B, ADORA3, ADPRM, ADRB2, ADSS2, ADTRP, AFF1, AFF4, AFG3L2, AGA, AGFG2, AGPAT1, AGPAT5, AHCTF1, AHCYL2, AHR, AK3, AKAP13, AKAP9, AKIRIN2, AKNA, AKTIP, ALCAM, ALDH6A1, ALDH9A1, ALDOA, ALG10, ALG10B, ALG11, ALG5, ALKBH3, ALKBH8, ALMS1, ALPK1, ALPP, AMACR, AMDHD1, AMER3, AMIGO3, AMMECR1L, ANAPC4, ANAPC5, ANKAR, ANKDD1A, ANKHD1, ANKLE2, ANKMY2, ANKRD10, ANKRD16, ANKRD17, ANKRD28, ANKRD42, ANKRD44, ANKRD50, ANO10, ANTXR2, ANXA1, ANXA11, ANXA2, AP1AR, AP2S1, AP3S1, AP4B1, AP4M1, AP4S1, AP5M1, AP5Z1, APEX1, APH1A, APH1B, API5, APMAP, APOLD1, APPL1, AQR, ARB2A, ARF6, ARHGAP1, ARHGAP18, ARHGAP22, ARHGAP26, ARHGEF18, ARHGEF19, ARHGEF7, ARID2, ARID4A, ARID5A, ARIH1, ARK2N, ARL1, ARL13B, ARL14EP, ARL15, ARL2BP, ARL4A, ARL5A, ARL5B, ARL6IP1, ARL6IP5, ARL6IP6, ARL8B, ARMC1, ARMC10, ARPC1B, ARRDC3, ARRDC4, ARSK, ART3, ASB3, ASCC3, ASF1A, ASH2L, ASPM, ASXL1, ATE1, ATF2, ATF3, ATG10, ATG12, ATG4C, ATIC, ATM, ATOSA, ATOX1, ATP10D, ATP13A1, ATP1B1, ATP1B3, ATP23, ATP2C1, ATP5F1B, ATP5F1C, ATP5F1E, ATP6V0E1, ATP8A1, ATPSCKMT, ATR, ATXN2L, ATXN7, ATXN7L3B, AURKAIP1, AVL9, AXDND1, AZI2, AZIN1, B3GALNT2, B3GNT5, B4GALT1, B4GALT6, BABAM1, BACH1, BAMBI, BARD1, BASP1, BAZ1A, BAZ1B, BAZ2A, BAZ2B, BBIP1, BBS10, BBS7, BBS9, BBX, BCAP29, BCAS2, BCKDHB, BCL10, BCL2, BCL2L13, BCL2L14, BCL7B, BDH1, BFAR, BHLHE40, BICD1, BICD2, BIN1, BIN2, BIRC2, BIRC6, BLOC1S5, BLOC1S6, BLTP1, BLTP3B, BMF, BMP10, BMS1, BNIP2, BNIP3L, BOD1, BORCS6, BPGM, BPNT2, BRIP1, BRMS1L, BROX, BSDC1, BTBD10, BTD, BTG1, BTRC, BUB3, BZW1, C10orf105, C10orf143, C11orf58, C11orf65, C11orf71, C12orf60, C14orf119, C16orf46, C18orf32, C18orf54, C1GALT1, C1orf74, C21orf91, C2orf69, C4orf46, C5orf15, C5orf24, C5orf34, C6orf120, C6orf52, C7orf25, C9orf72, C9orf85, CAAP1, CABLES1, CACYBP, CAGE1, CALHM3, CALHM6, CALM1, CALU, CAMLG, CANX, CAPRIN2, CAPS2, CAPZA2, CARD19, CARNMT1, CASD1, CASP6, CASP7, CASP8AP2, CBLB, CBLL1, CBR4, CBX3, CBX5, CCAR1, CCDC13, CCDC134, CCDC138, CCDC146, CCDC150, CCDC171, CCDC191, CCDC47, CCDC6, CCDC69, CCDC7, CCDC71L, CCDC82, CCDC83, CCDC88A, CCDC90B, CCDC93, CCNA2, CCNC, CCNE1, CCNG1, CCNG2, CCNH, CCNL1, CCNYL1, CCPG1, CCT2, CCT8, CD38, CD53, CD63, CD68, CD74, CD82, CD9, CDC14A, CDC20, CDC23, CDC25A, CDC25C, CDC26, CDC37L1, CDC42EP3, CDC42SE2, CDC50A, CDC5L, CDC73, CDCA7L, CDCP1, CDH18, CDK1, CDK13, CDK17, CDK4, CDK5RAP2, CDK6, CDKN1B, CDKN2AIP, CDKN2C, CDKN3, CDR2, CDV3, CEBPA, CELF2, CENPC, CENPE, CENPF, CENPK, CENPL, CENPU, CEP120, CEP128, CEP135, CEP152, CEP170, CEP192, CEP290, CEP350, CEP44, CEP55, CEP57, CEP57L1, CEP63, CEP68, CEP70, CEP89, CEP97, CERS5, CERS6, CETN3, CFAP20, CFAP206, CFAP36, CFAP45, CFAP53, CFAP61, CFL2, CGGBP1, CGRRF1, CHAC2, CHCHD2, CHCHD3, CHCHD6, CHD2, CHD6, CHD8, CHD9, CHEK1, CHMP2B, CHMP4A, CHORDC1, CHRAC1, CHST11, CHST5, CIAO1, CIAO2A, CILK1, CISD2, CIT, CITED2, CKAP2, CLASP2, CLDN10, CLDN12, CLDN14, CLDND1, CLN8, CLNK, CLOCK, CLP1, CLSPN, CLTA, CLTC, CMC1, CMPK1, CMSS1, CNEP1R1, CNOT1, CNOT10, CNOT11, CNOT12, CNOT2, CNOT4, CNOT8, CNPY2, CNST, CNTRL, COA6, COG2, COG8, COLGALT2, COMMD9, COPG2, COPS3, COPS4, COPS8, COQ10A, COQ10B, COQ2, COQ3, COQ6, CORO1C, COX18, COX20, COX7A2, COXFA4, CPAP, CPEB2, CPEB4, CPLANE1, CPOX, CPSF3, CPSF6, CPT1A, CRB1, CRCP, CREB3L2, CREBRF, CREBZF, CREG1, CREM, CRLS1, CRTAM, CRTAP, CRYBG3, CSDE1, CSF1R, CSGALNACT2, CSNK1A1, CSNK1G1, CSNK1G3, CSRNP1, CSRNP2, CSTF1, CSTF2T, CTDSPL2, CTH, CTNNA3, CTNND1, CTR9, CTSC, CTSO, CUBN, CUL5, CUX1, CWC22, CWC27, CXXC1, CXXC5, CYB5A, CYB5D1, CYB5R1, CYB5R4, CYCS, CYP20A1, CYREN, CYTIP, DAAM1, DAOA, DAPK1, DBI, DBP, DBT, DCAF11, DCAF17, DCAF7, DCDC1, DCK, DCP1A, DCP2, DCSTAMP, DCTN2, DCTN4, DCUN1D4, DDAH2, DDC, DDI1, DDIAS, DDX1, DDX10, DDX18, DDX19A, DDX20, DDX24, DDX41, DDX46, DDX49, DDX50, DDX60L, DEK, DELE1, DENND4C, DENND5A, DEPDC1, DEPDC1B, DEPDC4, DEPTOR, DERA, DESI2, DHFR, DHFR2, DHODH, DHRS7, DHTKD1, DHX15, DHX36, DHX38, DHX9, DIAPH1, DIAPH3, DIMT1, DIPK2A, DLGAP5, DMTF1, DMXL1, DNAAF2, DNAJA1, DNAJA2, DNAJB14, DNAJB4, DNAJB6, DNAJC1, DNAJC10, DNAJC13, DNAJC19, DNAJC2, DNAJC21, DNAJC27, DNASE2B, DNM1L, DOCK2, DOK2, DOP1A, DORIP1, DPY19L1, DPY19L4, DPYD, DRAM1, DROSHA, DSEL, DSTYK, DTD2, DTL, DTNA, DTWD2, DTX2, DUSP1, DUSP10, DUSP6, DUT, DYM, DYNC1LI1, DYNC2H1, DYNLL1, DYRK1A, DZIP3, E2F3, EBAG9, EBF2, ECT2, EDEM1, EDEM3, EDRF1, EEA1, EED, EEF1A1, EEF2K, EEIG2, EFCAB11, EFCAB7, EFNA5, EGR1, EGR2, EGR4, EHBP1, EIF1, EIF1B, EIF2AK1, EIF2AK3, EIF2AK4, EIF2B2, EIF3F, EIF3J, EIF4A1, EIF4E, EIF4EBP3, EIF4G2, ELAC1, ELAC2, ELF2, ELL3, ELMOD2, ELOC, ELOF1, ELP2, ELP4, EMC2, EMC9, EMILIN1, EML6, EMP3, EMSY, ENOPH1, ENSA, ENY2, EOGT, EPC1, EPHB6, EPM2AIP1, EPRS1, ERBIN, ERCC4, ERCC5, ERI2, ERICH1, ERLIN1, ERMARD, ERO1B, ERP44, ERV3-1, ESCO1, ESCO2, ESF1, ESYT1, ESYT2, ETAA1, ETF1, ETFBKMT, ETFRF1, ETNK1, ETS1, ETV5, EXO1, EXOC1, EXOC4, EZH2, F11R, FAABTP, FADS1, FAF2, FAHD2A, FAM114A2, FAM117B, FAM133B, FAM13A, FAM13B, FAM161A, FAM162A, FAM168B, FAM174A, FAM177A1, FAM204A, FAM217B, FAM227B, FAM3C, FAM53C, FAM76B, FANCF, FANCG, FANCM, FAR2, FASLG, FASTKD1, FBF1, FBRS, FBXL17, FBXL19, FBXL3, FBXL4, FBXO11, FBXO15, FBXO24, FBXO33, FBXO34, FBXO38, FBXO4, FBXO46, FBXO5, FCGR1A, FCHSD2, FDPS, FDX1, FEM1C, FER, FERMT2, FEZ1, FEZ2, FGFBP3, FGFR1OP2, FH, FHIP1B, FIS1, FKBP3, FKBP5, FLT3, FLVCR1, FMC1, FMO4, FNBP4, FNDC3A, FNDC3B, FNIP1, FNTA, FOSL2, FOXN2, FOXN3, FRS2, FRYL, FST, FTO, FUBP1, FXR1, FYN, FZD1, G3BP1, G3BP2, GAB2, GABARAPL2, GADD45A, GALNT4, GALNT7, GAP43, GAPDH, GAR1, GAREM1, GARIN4, GART, GAS7, GATAD2B, GATB, GBE1, GBF1, GCA, GCLC, GCNT1, GCSH, GDAP1, GDAP2, GDE1, GDF9, GEMIN2, GEMIN5, GET1, GFM1, GFM2, GFOD1, GGCT, GGH, GGNBP2, GGPS1, GHITM, GINS4, GLCCI1, GLI1, GLIPR1, GLIPR1L1, GLRX, GLRX2, GLS, GM2A, GMNN, GMPPA, GMPPB, GMPR2, GMPS, GNA12, GNA15, GNAI2, GNAQ, GNB4, GNE, GNG5, GOLGB1, GOLIM4, GOLPH3, GON7, GOPC, GORAB, GPAT4, GPATCH2L, GPBP1, GPN1, GPR180, GPRIN3, GPT2, GPX1, GRB2, GRID1, GRK2, GRK6, GRK7, GSDME, GSG1, GSK3B, GSR, GSTA4, GSTO2, GTF2A1, GTF2A2, GTF2E1, GTF2E2, GTF3C2, GTF3C6, GTPBP10, GTPBP2, GTPBP4, GUF1, GYG1, GYPC, H1-1, H2AC12, H2AC21, H2AZ1, H2AZ2, H2BC11, H3-3B, HACE1, HADH, HARS2, HAUS6, HBP1, HDAC2, HDAC7, HEATR1, HEATR5A, HEBP2, HECTD1, HECTD2, HEMK2, HERC3, HERC4, HERPUD2, HES1, HGSNAT, HIBADH, HIBCH, HIF1A, HILPDA, HINT1, HINT3, HIP1, HIPK3, HLTF, HMGB1, HMGB2, HMGCR, HMGN1, HMGN3, HMMR, HNRNPA0, HNRNPA3, HNRNPAB, HNRNPC, HNRNPD, HNRNPF, HNRNPH3, HNRNPK, HNRNPR, HOMEZ, HOOK3, HS3ST1, HS3ST3B1, HSD17B11, HSD17B12, HSD17B4, HSD17B7, HSF2, HSP90B1, HSPA13, HSPA14, HSPA4, HSPA9, HSPB1, HSPE1-MOB4, HUS1, HYCC1, IARS1, IARS2, IBTK, ICE1, ICE2, IDH1, IDI1, IER2, IFFO1, IFIH1, IFRD1, IFT57, IFT74, IFT88, IGFBP7, IGFLR1, IKBIP, IKZF1, IL1RAP, ILK, IMMP2L, IMMT, IMPA1, IMPA2, INAFM1, ING1, ING3, INHBA, INO80B, INPPL1, INSIG1, INSIG2, INSR, INTS12, INTS14, INTS4, INTS9, IPCEF1, IPMK, IPO5, IPO7, IQCB1, IQGAP2, IRAG2, IRAK4, IRF1, IRF2BP2, IRF2BPL, IRF7, ISOC1, IST1, ISY1, ITGA1, ITGA4, ITGB1, ITGB8, ITPR1, ITPR2, ITPRID2, IVD, IWS1, JADE1, JADE2, JAK2, JAKMIP2, JARID2, JMJD1C, JMJD6, KANK1, KANSL1L, KANSL2, KAT2B, KATNB1, KATNBL1, KBTBD2, KBTBD6, KBTBD7, KBTBD8, KCTD21, KCTD9, KDM2A, KDM3A, KDM3B, KDM6B, KDSR, KGD4, KHNYN, KHSRP, KIAA0408, KIAA0513, KIAA0825, KIAA1328, KIF11, KIF14, KIF20A, KIF20B, KIF27, KIF2A, KIFAP3, KIFBP, KIZ, KLF13, KLF6, KLF7, KLF9, KLHDC2, KLHL2, KLHL24, KLHL25, KLHL27, KLHL28, KLHL8, KMO, KMT5A, KPNA2, KPNA4, KPNA5, KPNB1, KRABD2, KRAS, KRIT1, KYAT3, L3HYPDH, LACTB2, LANCL1, LANCL2, LAP3, LAPTM4A, LARP1, LARP1B, LARS1, LCORL, LCP2, LDHA, LDHB, LENG1, LFNG, LGSN, LIAS, LIMK1, LIMS1, LIN54, LIN7C, LIPC, LMAN1, LMAN2, LMBR1, LMBR1L, LMBRD1, LMNA, LMNB1, LMO2, LMO4, LNPEP, LNX2, LOC728743, LPIN1, LPXN, LRCH4, LRIF1, LRIG2, LRP8, LRRC8C, LRRFIP1, LRRIQ3, LSM4, LSM8, LTC4S, LTN1, LUC7L2, LYN, LYPLAL1, LYRM7, LYSMD3, LYST, M6PR, MACC1, MACIR, MAD1L1, MAD2L1, MAD2L1BP, MADD, MAFK, MAGI3, MAK16, MALT1, MAML1, MAML3, MAMSTR, MAN2A1, MANBA, MANEA, MAP1LC3B2, MAP2K3, MAP3K3, MAP3K7, MAP3K8, MAP4, MAP4K3, MAP4K5, MAPK10, MAPK1IP1L, MAPKAPK2, MAPKAPK3, MAPKBP1, MAPRE2, MAT2A, MAT2B, MATCAP2, MATR3, MAX, MBD1, MBD2, MBD4, MBLAC2, MBOAT1, MBOAT7, MBP, MCC, MCCC1, MCHR1, MCL1, MCM10, MCM3, MCM4, MCM6, MCM7, MCM9, MCMBP, MCTP1, MCTP2, MCUR1, MDH2, MDN1, MDP1, ME1, ME2, MED17, MED23, MED30, MED7, MEF2C, MEIG1, MELK, MEMO1, METAP1, METAP2, METTL1, METTL13, METTL14, METTL15, METTL18, METTL2B, METTL4, MEX3B, MEX3C, MFN1, MFN2, MFSD12, MGARP, MGAT1, MGAT2, MGRN1, MGST3, MIA2, MIA3, MIB1, MICU2, MIDEAS, MIER1, MIF, MIMS1, MINDY2, MIPEP, MIS12, MIS18BP1, MKKS, MKLN1, MLEC, MLKL, MLLT10, MMAA, MMS22L, MMUT, MNAT1, MNS1, MNT, MOB1A, MOB1B, MOB3A, MOB4, MON1B, MON2, MOSPD3, MOV10, MPC1, MPHOSPH10, MPPE1, MPV17L2, MRE11, MRNIP, MRPL1, MRPL15, MRPL17, MRPL18, MRPL32, MRPL40, MRPL44, MRPS18C, MRPS27, MRPS35, MRPS9, MSANTD4, MSH6, MSL2, MSMO1, MSTO1, MTCL2, MTDH, MTFR1, MTFR2, MTHFD1, MTHFD2, MTHFD2L, MTMR12, MTMR4, MTO1, MTR, MTRF1L, MTRR, MX2, MXD1, MYBL1, MYCBP2, MYD88, MYEOV, MYL12A, MYLK4, MYNN, MYO15B, MYO5A, MYO9A, MYOM1, MZF1, MZT1, MZT2A, MZT2B, N4BP2, N4BP2L1, NAA16, NAA50, NAB2, NABP2, NACA, NADK2, NAF1, NAP1L1, NAP1L4, NARS1, NAT1, NAT10, NBEAL1, NBN, NCAPD3, NCAPG, NCBP1, NCBP2, NCEH1, NCK2, NCKAP1L, NCOA2, NCOA7, NCOR2, NCSTN, NDE1, NDRG1, NDRG2, NDUFA2, NDUFA5, NDUFAF2, NDUFAF4, NDUFB2, NDUFB4, NDUFB5, NDUFS1, NEDD1, NEGR1, NEK1, NEK10, NEMP1, NEU1, NFATC3, NFE2L2, NFKBIZ, NFS1, NFU1, NFXL1, NGLY1, NIBAN2, NIF3L1, NIFK, NIPSNAP3A, NIT2, NKIRAS1, NLK, NLN, NLRP3, NMB, NMBR, NME1-NME2, NOA1, NOAZFP, NOD1, NOL11, NOP58, NPC1, NQO1, NR2C1, NR3C1, NR3C2, NR4A1, NR4A2, NRCAM, NRDC, NREP, NRG1, NRP1, NSD3, NSMAF, NSMCE3, NT5C3A, NTPCR, NUBP2, NUCB2, NUCKS1, NUCLEOLIN, NUDCD2, NUDT2, NUFIP2, NUMA1, NUMB, NUP205, NUP42, NUP54, NUP88, NUS1, NUSAP1, NUTF2, NXT1, OCIAD1, ODF2L, OGDH, OGFOD1, OGFRL1, OGG1, OMA1, OPA1, OPN3, ORC2, ORC3, ORC4, ORC5, ORMDL1, OS9, OSBP, OSBPL11, OSBPL3, OSBPL7, OSBPL8, OSGIN2, OSTF1, OTUD4, OXNAD1, OXR1, OXSR1, P2RX1, PA2G4, PACC1, PACRGL, PAICS, PAIP1, PAIP2, PALS1, PANK3, PAPOLA, PAPSS1, PARPBP, PARS2, PCBD2, PCF11, PCM1, PCMTD1, PCNA, PCNP, PCNX4, PCSK5, PDCD11, PDCD2, PDCD4, PDCD6IP, PDCL3, PDE4D, PDE7B, PDHB, PDIA4, PDIA6, PDLIM5, PDP1, PDP2, PDSS2, PEBP1, PEMT, PEX11B, PEX2, PEX3, PFKP, PFN4, PGBD2, PGBD4, PGGT1B, PGM2, PHAX, PHF14, PHF19, PHIP, PHKG2, PHLDA1, PHLPP1, PHTF1, PHYH, PIAS2, PIAS3, PIBF1, PICALM, PIGN, PIGS, PIK3C2A, PIK3CB, PIK3R1, PIK3R4, PIKFYVE, PIP4K2B, PIP4P2, PJA2, PKM, PKN2, PLAGL1, PLCB1, PLCXD2, PLEKHA3, PLEKHG2, PLEKHO1, PLIN2, PLK2, PLK4, PLPBP, PLPP5, PLRG1, PLSCR1, PLXNA1, PLXNC1, PMAIP1, PMS2, PNISR, PNKD, PNKP, PNN, PNPLA8, PNRC1, PNRC2, POC1A, POC5, PODXL, POGK, POGLUT3, POLD2, POLE, POLG, POLG2, POLI, POLK, POLM, POLQ, POLR1A, POLR2B, POLR3C, POMT2, POMZP3, POT1, PPA2, PPAT, PPFIBP1, PPIB, PPIF, PPIP5K2, PPM1A, PPM1B, PPM1K, PPM1L, PPME1, PPP1R12A, PPP1R12B, PPP1R15A, PPP1R21, PPP1R35, PPP1R3E, PPP2CA, PPP2R5C, PPP2R5D, PPP2R5E, PPP3R1, PPP4R3B, PPP6C, PPP6R3, PRADC1, PRAM1, PRCP, PRDM1, PRDM10, PRDM2, PRELID2, PREP, PRKAA1, PRKAB2, PRKAG1, PRKAG2, PRKCI, PRKDC, PRKRA, PRMT1, PRMT3, PRMT5, PRMT6, PRMT9, PROB1, PROC, PROCA1, PROSER1, PRPF19, PRPF40A, PRPF8, PRR11, PRR14, PRR16, PRRC1, PRRC2C, PSIP1, PSMA1, PSMA3, PSMA5, PSMB3, PSMC3, PSMC3IP, PSMD14, PSMD2, PSMD6, PSME2, PSME3IP1, PSME4, PSPH, PTBP2, PTCD1, PTCD2, PTER, PTGER4, PTGES3, PTGR3, PTMA, PTP4A1, PTPN23, PTPRC, PTPRE, PTTG1, PTTG2, PUM3, PUS7, PWWP2A, PXK, PYCR2, PYROXD1, QDPR, QPCTL, QRICH1, QRSL1, QTMAN, RAB11B, RAB11FIP1, RAB21, RAB24, RAB27A, RAB30, RAB33B, RAB3GAP1, RAB5A, RAB5B, RABEP2, RABEPK, RABGAP1L, RABGEF1, RABGGTB, RAC1, RAD1, RAD51B, RALA, RALB, RALBP1, RALGAPA1, RANBP10, RAP1B, RAP1GDS1, RAP2B, RAPGEF6, RARS1, RASA1, RASA3, RASGEF1B, RASSF2, RASSF5, RBBP8, RBIS, RBM15, RBM20, RBM22, RBM27, RBM34, RBM42, RBM43, RBM45, RBM47, RBM48, RCL1, RCN1, RDH14, RECQL, REEP2, REEP5, RELL1, RELL2, RELT, REPS1, REST, REV3L, RFC2, RFESD, RFFL, RFK, RFWD3, RFX3, RFX5, RGS1, RGS13, RGS5, RHEB, RHEBL1, RHOG, RHOQ, RIC1, RILP, RILPL2, RIMOC1, RINT1, RIOK2, RIOK3, RIPK2, RIPOR2, RLIG1, RMND1, RMND5A, RMP24, RMP64, RNF138, RNF14, RNF146, RNF149, RNF168, RNF20, RNF31, RNF34, RNF4, RNF44, RNF6, RNF7, RNGTT, RNPC3, RO60, ROCK1, RP9, RPA2, RPAP1, RPAP2, RPE, RPIA, RPL22L1, RPL23A, RPL24, RPL27, RPL37, RPL7, RPRD1A, RPS11, RPS13, RPS20, RPS26, RPS3A, RPS6KA5, RPS7, RPS9, RPSA, RRBP1, RREB1, RRM1, RRM2B, RRP15, RSBN1, RSBN1L, RSF1, RSL24D1, RSRC1, RSU1, RTN4, RTTN, RUBCN, RUFY2, RUNX1, RUSC1, RUVBL1, RWDD1, RWDD4, RXRG, RXYLT1, S100A11, S100A16, SACM1L, SAMTOR, SANBR, SAP130, SAP30, SARNP, SASS6, SAT2, SAXO1, SAXO6, SCAF11, SCAF4, SCAF8, SCAMP1, SCAMP3, SCARB1, SCFD1, SCFD2, SCLT1, SCOC, SCYL3, SDCBP, SDCCAG8, SDE2, SDHAF3, SDR39U1, SEC23A, SEC24D, SEC31A, SEC61G, SECISBP2, SEH1L, SEL1L, SELENOH, SELENOK, SENP6, SEPSECS, SERBP1, SERF2, SERGEF, SERINC1, SERP1, SERPINB8, SERPINE1, SERPINE2, SERPINI1, SERTAD2, SETBP1, SETD9, SETMAR, SFN, SFR1, SFXN3, SFXN5, SGO1, SGO2, SH2B1, SH3BP5L, SH3GLB1, SHF, SHLD2, SHPRH, SIAH2, SIGLEC15, SIK2, SIN3A, SINHCAF, SIRT1, SKIL, SKP1, SKP2, SLAIN2, SLC10A7, SLC12A2, SLC12A6, SLC14A2, SLC16A7, SLC17A5, SLC17A9, SLC19A2, SLC1A4, SLC22A4, SLC25A13, SLC25A28, SLC25A29, SLC25A3, SLC25A32, SLC25A36, SLC25A40, SLC25A45, SLC25A46, SLC26A2, SLC27A1, SLC30A6, SLC30A9, SLC33A1, SLC35A1, SLC35B2, SLC35B4, SLC35D1, SLC35F2, SLC35F5, SLC38A2, SLC38A9, SLC39A1, SLC39A13, SLC39A8, SLC43A3, SLC4A2, SLC4A3, SLC6A11, SLC6A6, SLC71A2, SLC7A1, SLC7A11, SLCO4C1, SLF1, SLFN13, SLTM, SLU7, SLX4IP, SMAD2, SMAD4, SMAP1, SMARCA2, SMARCA5, SMARCAD1, SMARCC1, SMC2, SMC3, SMCHD1, SMIM13, SMIM14, SMIM3, SMIM30, SMOX, SMPD2, SMYD3, SNAPC1, SNAPC3, SND1, SNRPD1, SNRPF, SNRPG, SNX13, SNX14, SNX2, SNX3, SNX5, SNX9, SOAT1, SOCS5, SORL1, SOS1, SOX4, SP1, SP3, SP4, SPART, SPAST, SPATA24, SPATA4, SPATA7, SPCS3, SPDL1, SPMIP3, SPMIP4, SPOPL, SPPL2A, SPRY2, SPTBN5, SPTLC2, SPTLC3, SPTSSA, SPTY2D1, SRA1, SREK1, SREK1IP1, SRFBP1, SRGAP1, SRGAP3, SRP14, SRP19, SRPK2, SRSF11, SS18, SSBP2, SSPN, SSR1, SSR3, SSX2IP, ST3GAL1, ST3GAL2, ST8SIA4, STAG1, STAM, STAM2, STARD13, STARD3NL, STARD7, STAT1, STAT2, STIL, STING1, STK10, STK11IP, STK17A, STK17B, STK24, STK40, STN1, STRAP, STRIP1, STT3A, STT3B, STX11, STX5, STX7, STYX, SUCLG1, SUCNR1, SUCO, SUGP2, SUGT1, SUMF2, SUPT20H, SUPT3H, SUV39H2, SWT1, SYF2, SYNCRIP, SYNJ1, SYNRG, SYPL1, SYVN1, TACC1, TADA1, TADA2A, TAF10, TAF1B, TAF1D, TAF4B, TAGAP, TANK, TARBP2, TARS1, TAS2R40, TASP1, TAX1BP1, TBC1D10B, TBC1D23, TBC1D32, TBC1D5, TBCC, TBCCD1, TBCE, TBCK, TBP, TBPL1, TBX6, TCAF1, TCAF2, TCEA1, TCERG1, TCOF1, TCP1, TDG, TDRD3, TEC, TENT2, TENT4A, TENT5A, TERF2IP, TES, TET2, TEX30, TFAM, TFB1M, TFG, TGFBR1, TGFBR2, TGIF1, TGOLN2, THADA, THAP1, THAP2, THAP5, THAP9, THBS1, THG1L, THNSL1, THOC1, THUMPD3, TIAL1, TICRR, TIGD1, TIGD2, TIGD3, TIGD6, TIMM10B, TIMM17A, TIMM21, TIMM9, TIMMDC1, TINF2, TIPARP, TIPRL, TKT, TLCD1, TLE4, TLN1, TM2D2, TM9SF1, TMA16, TMBIM4, TMC1, TMCC2, TMCC3, TMCO6, TMED5, TMED7-TICAM2, TMEM102, TMEM11, TMEM123, TMEM126B, TMEM14C, TMEM150A, TMEM165, TMEM167A, TMEM168, TMEM170A, TMEM170B, TMEM18, TMEM184C, TMEM192, TMEM223, TMEM243, TMEM245, TMEM256, TMEM267, TMEM41B, TMEM43, TMEM50B, TMEM59, TMEM60, TMEM68, TMF1, TMPO, TMSB10, TMT1A, TMTC2, TMTC4, TMX1, TMX3, TMX4, TNFAIP1, TNFAIP8, TNFRSF21, TNIP1, TNKS, TNRC18, TNS3, TOB1, TOB2, TOMM20, TOMM40L, TOMM70, TOP1, TOP3A, TOR1AIP1, TOX4, TP53BP1, TP53BP2, TP53I11, TP53RK, TPK1, TPM3, TPP1, TPP2, TPR, TPRA1, TRAF3IP3, TRAF6, TRAK2, TRAM1, TRAPPC6B, TRAPPC8, TRDMT1, TRIM13, TRIM16, TRIM23, TRIM24, TRIM26, TRIM28, TRIM33, TRIM34, TRIM36, TRIM37, TRIM38, TRIM45, TRIM5, TRIM8, TRIQK, TRIT1, TRMT10A, TRNT1, TRPS1, TRUB1, TSC22D1, TSC22D2, TSLIG3A, TSPAN31, TSPOAP1, TSPYL1, TSPYL4, TTC17, TTC21B, TTC27, TTC33, TTK, TUBA1B, TUBB, TUBE1, TUBGCP5, TUFM, TUT1, TUT7, TVP23B, TWF1, TXNDC16, TXNL1, TXNL4A, TXNRD1, TYW1, TYW1B, TYW3, TYW5, TZMP1, UBA52, UBALD1, UBALD2, UBAP1, UBE2D3, UBE2N, UBE2R2, UBE2S, UBE3A, UBFD1, UBN2, UBP1, UBR2, UBTD2, UBXN4, UCK2, UCKL1, UCN3, UFL1, UFM1, UGDH, UGGT1, UGP2, ULK4, UMAD1, UNG, UPP1, UQCC5, USF1, USF3, USO1, USP1, USP15, USP16, USP17L10, USP22, USP34, USP38, USP4, USP42, USP49, USP8, USPL1, UTP3, UVRAG, VAMP1, VAMP8, VASH1, VCP, VCPIP1, VDAC1, VEZT, VIM, VIPAS39, VIRMA, VLDLR, VMA22, VMP1, VPS13C, VPS35L, VPS36, VPS37A, VPS4B, VPS50, VRK1, VRK2, WAPL, WARS2, WASHC3, WASHC4, WASL, WBP1, WDCP, WDFY1, WDPCP, WDR1, WDR19, WDR36, WDR41, WDR55, WDR7, WDR70, WDR75, WDR89, WDR91, WRNIP1, WSB1, WTAP, WWOX, XPO1, XPOT, XRCC1, XRN2, XXYLT1, YAE1, YBX1, YIPF5, YTHDC1, YTHDC2, YTHDF3, YWHAG, YWHAQ, YWHAZ, ZBED11, ZBTB1, ZBTB11, ZBTB14, ZBTB18, ZBTB20, ZBTB26, ZBTB35, ZBTB45, ZBTB5, ZC3H15, ZC3H6, ZC3HAV1, ZCCHC10, ZCCHC2, ZCCHC3, ZCCHC8, ZCCHC9, ZCRB1, ZDHHC17, ZDHHC4, ZDHHC5, ZFAND2A, ZFAND5, ZFHX3, ZFP36L1, ZFP62, ZFP91, ZFYVE1, ZFYVE16, ZFYVE28, ZGRF1, ZHX1, ZHX1-C8orf76, ZKSCAN5, ZMYM2, ZMYM5, ZNF100, ZNF107, ZNF133, ZNF138, ZNF140, ZNF143, ZNF18, ZNF184, ZNF189, ZNF212, ZNF219, ZNF248, ZNF25, ZNF254, ZNF273, ZNF277, ZNF282, ZNF287, ZNF292, ZNF3, ZNF326, ZNF337, ZNF33A, ZNF354B, ZNF367, ZNF37A, ZNF397, ZNF410, ZNF420, ZNF429, ZNF430, ZNF431, ZNF432, ZNF445, ZNF446, ZNF48, ZNF487, ZNF516, ZNF519, ZNF548, ZNF552, ZNF564, ZNF584, ZNF608, ZNF621, ZNF626, ZNF629, ZNF639, ZNF672, ZNF675, ZNF680, ZNF687, ZNF688, ZNF689, ZNF692, ZNF708, ZNF724, ZNF736, ZNF738, ZNF768, ZNF77, ZNF775, ZNF786, ZNF789, ZNF800, ZNF846, ZNF862, ZNF875, ZNF891, ZNF91, ZNF92, ZNHIT6, ZNRF2, ZRANB1, ZRANB3, ZSCAN2, ZSCAN31, ZSWIM6, ZSWIM7, ZSWIM8, ZW10, ZWINT, ZYX, ZZZ3
